Paper: PMC4164741
Gene lists read by software from the paper's tables and supplementary files (Rummagene). Names were converted to human gene symbols, whatever the organism studied; row order is not kept.

Column: 12864_2013_6435_MOESM8_ESM.xls-Sheet1-Unnamed_5
Caption: depicted at Table 5 and the full dataset can be found at Additional file **8**  Additional file 8: Table S7: List of loci whose expression is nominally associated with SNPs located within TARs. (XLS 44 KB)
Genes (150): ACAP3, ACTA1, AGK, AGMAT, AIMP1, AP3S2, APOC2, ARHGEF6, ARRB2, ASF1A, ASS1, ATG12, ATP5ME, B2M, BAD, BOLA3, C12orf43, C1GALT1C1, C1orf35, C5orf15, C8B, CARS1, CATSPER2, CATSPERG, CCDC34, CD164, CDK16, CISD2, CLIP1, CLMB, CNN1, COMMD2, CREB3L3, CST6, DBT, DCTPP1, DENR, DESI2, DHRS11, DHX29, DNAJC11, DPP4, DUSP23, ECM2, EMC10, EMC3, EXT1, FAM47E-STBD1, FAM50A, FAM76A, FBXO32, FLAD1, FLNB, FOXO1, FUCA1, GEMIN8, GLRX3, GOLGA5, GOLT1B, HAND2, HIPK1, HNRNPK, HYCC1, IDE, IFT46, JADE1, LAMC1, LPAR3, LPGAT1, LRATD1, MAGT1, MAOB, ME1, MMP11, MRFAP1, MTNAP1, MYO5A, N4BP2, NCSTN, NOC3L, NSD1, NUDT9, NUP210, OCIAD1, OFD1, OLA1, OPTN, PARP1, PARP2, PEBP4, PHPT1, PIGU, PLEKHO1, PNPLA2, PRR15L, PTPRCAP, PTPRJ, QDPR, QSOX1, RANBP9, RBM25, RND3, RPS18, SCNM1, SGK1, SH2B3, SIDT1, SLC19A1, SLC25A46, SLC25A5, SLC26A11, SLC33A1, SLC35B3, SLC46A3, SLC66A1, SNRNP48, SNX12, SRM, SSR1, SUCLG2, SUPT7L, SYCP3, SYNRG, TAF1A, TASOR, TBC1D9B, TFR2, TLR9, TMEM140, TMEM260, TMEM80, TRIM36, TTC21A, TTC39C, TXLNG, UBQLN1, URM1, USP5, VAV3, VMA21, VNN2, WAC, WDR91, YBX1, YIF1A, ZFHX3, ZNF280C, ZNF395, ZNF784, ZNF830

Column: 12864_2013_6435_MOESM5_ESM.xls-Sheet1-Associated_Gene_Name
Caption: methods (Additional file 3: Table S2, Additional file 4: Table S3 and Additional file **5**)  Additional file 5: Table S4: Genes mapping to TARs identified with GEMMA. (XLS 150 KB)
Genes (78): ABCG1, AHCTF1, AKT3, APOB, ATP6V1C2, B3GALT2, BACE2, C1orf141, C2CD2, C5orf22, CACHD1, CASP9, CDH6, CELA2A, CLEC3A, CTRC, CYRIA, DDI2, DESI2, DNAJC6, DRC8, DROSHA, E2F6, EFHD2, EXO1, FAM3B, FHAD1, GDF7, GEN1, HNRNPU, IL12RB2, IL23R, JAK1, KAZN, LAPTM4A, LDAH, LEPROT, LRRC38, MAP1LC3C, MATN3, MON1B, MSGN1, MX1, MX2, MYCN, NTSR2, PDE4B, PDPN, PLD5, PRDM15, PUM2, RAD51AP2, RAVER2, RDH14, RGS1, RGS18, RGS2, RGS21, RHOB, RIPK4, ROCK2, SDC1, SERBP1, SLC35D1, SLC66A3, SMC6, SPMIP3, SYCE1L, TMEM51, TMPRSS2, TTC32, UMODL1, VAT1L, VSNL1, WDR35, WWOX, ZBTB18, ZBTB21

Column: 12864_2013_6435_MOESM7_ESM.xls-Sheet1-Additional_file_7_Table_S6_Mapping_of_the_genes_located_at_TAR_identified_with_PLINK_to_the_Reactome_database
Caption: Interestingly, the most significantly enriched pathway was “Metabolism of lipids and lipoproteins” (Additional file **7**)  Additional file 7: Table S6: Mapping of the genes located at TARs identified with PLINK to the Reactome database. (XLS 10 KB)
Genes (26): ABCB11, ACADM, ACOX1, AGPAT5, AMN, APOA1, APOA4, APOB, APOC3, BAAT, BMP1, CH25H, CPT2, CUBN, CYP46A1, DHCR24, FAR1, HSD17B3, ID1, PIWIL2, PLPP3, PMVK, PRKACB, SCP2, SDC1, STAR

Column: 12864_2013_6435_MOESM4_ESM.xls-Sheet1-Unnamed_1
Caption: content of TARs detected with mixed-model methods (Additional file 3: Table S2, Additional file **4**)  Additional file 4: Table S3: Genes mapping to TARs identified with GenABEL. (XLS 104 KB)
Genes (96): ABCG1, ACO1, ADCK2, AHCYL2, APOB, APTX, AQP3, AQP7, ARF5, ATP6V0A4, ATP6V1F, B4GALT1, BACE2, BAG1, BRAF, C1orf141, C2CD2, C5orf22, CACHD1, CALU, CCDC136, CDH6, CHMP5, CREB3L2, DENND2A, DGKI, DNAJA1, DNAJC6, DROSHA, DSCAM, FAM3B, FLNC, FSCN3, GARIN1A, GARIN1B, GCC1, GDF7, GRM8, IFT56, IL12RB2, IL23R, IMPDH1, IRF5, JAK1, KCP, KDM7A, KIAA1549, KLRG2, LDAH, LEP, LEPROT, LRRC4, MKRN1, MRPS33, MX1, MX2, NDUFB2, NDUFB6, NOL6, NRF1, OPN1SW, PAX4, PDE4B, PRDM15, PTN, RAB19, RAVER2, RHOB, RIPK4, ROR1, SERBP1, SLC35D1, SMKR1, SMO, SMU1, SND1, SPINK4, STRIP2, SVOPL, TBXAS1, TMEM213, TMEM215, TMPRSS2, TNPO3, TOPORS, TRIM24, TSPAN33, UBAP2, UBE2H, UBE2U, UBN2, UMODL1, ZBTB21, ZC3HAV1, ZC3HAV1L, ZC3HC1

Column: 12864_2013_6435_MOESM6_ESM.xls-Sheet1-Unnamed_1
Caption: PLINK, we detected, amongst others, TARs at SSC3 (124 Mb, CHOL190 and LDL190) and SSC**6**  Additional file 6: Table S5: Genes mapping to TARs identified with PLINK. (XLS 2 MB)
Genes (1514): A1CF, AANAT, ABCB11, ABHD11, ABI1, ABL1, ABL2, ABRACL, ACADM, ACCS, ACCSL, ACO1, ACOX1, ACP2, ACSL1, ACTA2, ACTN1, ACTR1B, ACTR3B, ADAM17, ADAM18, ADAM2, ADAM21, ADAM32, ADAR, ADARB2, ADAT2, ADCY2, ADGRA2, ADGRA3, ADGRG6, ADGRL2, ADGRL4, ADH4, ADH5, ADH7, ADIPOR1, ADPGK, ADRB3, AFG3L2, AGA, AGGF1, AGPAT5, AHNAK, AIDA, AIG1, AK1, AK5, AKAP3, AKR1C3, AKR1E2, ALDH1B1, ALDOB, ALG11, ALG2, ALKBH3, AMBRA1, AMN, ANGPT2, ANGPTL1, ANKH, ANKRD1, ANKRD12, ANKRD13C, ANKRD16, ANKRD22, ANKRD23, ANKRD37, ANKRD39, ANKRD9, ANKS6, ANP32B, AP1G1, APAF1, APBB1IP, APBB3, API5, APIP, APOA1, APOA4, APOA5, APOB, APOC3, APP, APTX, AQP10, AQP3, AQP4, AQP7, ARAP2, AREG, ARG2, ARHGAP1, ARHGAP12, ARHGEF10, ARID1B, ARID3B, ARID3C, ARIH1, ARL13B, ARL5B, ARL6, ARMC7, ART3, ASAP2, ASB13, ASB5, ASB8, ASH2L, ASRGL1, ASS1, ASXL3, ATAD1, ATG13, ATG3, ATP5MJ, ATP5PF, ATP5PO, ATP6V1A, ATP6V1C2, ATP6V1D, ATXN1, AXDND1, B3GALT2, B3GAT3, B4GALT1, B4GALT6, BAAT, BAG1, BAMBI, BANF2, BAZ1B, BBLN, BBS4, BCL11B, BCL7B, BFSP1, BIN1, BIN3, BMP1, BMPR1B, BOC, BOD1L1, BPNT1, BRD8, BRF2, BRINP3, BROX, BSCL2, BSND, BSPRY, BST1, BSX, BTBD17, BTBD3, BTC, BTF3L4, BTG3, BUD13, BUD23, C11orf87, C1QL2, C1QL3, C1QTNF4, C1QTNF7, C1orf115, C1orf141, C21orf140, C21orf91, C2orf76, C3orf52, C4orf17, C6orf141, C8A, C8B, C9orf153, C9orf43, C9orf72, CA9, CACHD1, CACNA1S, CACNB2, CADM2, CAMSAP2, CAP1, CASP3, CASP6, CAVIN4, CBR3, CC2D2A, CCAR2, CCDC110, CCDC149, CCDC180, CCDC28A, CCDC70, CCDC80, CCDC86, CCDC93, CCIN, CCL19, CCL21, CCL27, CCND2, CCNK, CCT8L2, CD14, CD200, CD200R1, CD200R1L, CD300C, CD300LB, CD300LF, CD38, CD44, CD5, CD6, CD82, CD83, CDC14B, CDC23, CDC25C, CDC26, CDC27, CDC42BPB, CDC42EP4, CDCA4, CDCP2, CDH10, CDH12, CDH18, CDH2, CDH9, CDK3, CDK9, CDKN2AIP, CDKN2C, CDNF, CDR2L, CDYL2, CELF1, CELF4, CENPQ, CEP170B, CEP192, CEP76, CERCAM, CERS6, CFAP141, CFAP210, CFAP44, CFAP90, CFAP96, CFI, CH25H, CHAF1B, CHML, CHMP5, CHODL, CHRM1, CHRM4, CHRNA3, CHRNA5, CHRNB2, CHRNB4, CHST1, CHST4, CHST9, CHURC1, CHURC1-FNTB, CILK1, CIMAP2, CINP, CITED2, CIZ1, CKAP2, CKAP5, CLDN14, CLDN20, CLDN22, CLDN4, CLDND1, CLEC3A, CLIC6, CLIP2, CLK3, CLMP, CLN8, CLRN2, CMIP, CMPK1, CMPK2, CNIH3, CNIH4, CNNM3, CNNM4, CNTFR, CNTNAP5, COG1, COL9A2, COPS4, CORO2A, COX16, COX5A, COX5B, CPEB2, CPEB3, CPLX3, CPOX, CPSF3, CPT2, CREB3, CREB3L1, CRHBP, CRISP1, CRISP2, CRISP3, CRTAM, CRY2, CRYBG3, CRYZ, CSK, CSKMT, CSMD1, CSRP1, CSTF2T, CTBS, CTH, CTNNA1, CTSL, CUBN, CXADR, CXCL10, CXCL11, CXCL9, CXXC5, CYB5R1, CYBRD1, CYGB, CYLD, CYP1A1, CYP1A2, CYP26C1, CYP46A1, CYP4B1, CYP4V2, CYP4X1, CYRIA, CYSTM1, CZIB, DAB1, DAPK1, DBI, DCAF10, DCAF12, DCAF17, DCLRE1C, DCST2, DCTD, DCTN3, DDHD2, DDIT4L, DDX59, DEFB1, DEFB110, DEFB113, DEGS1, DEGS2, DEK, DGKZ, DHCR24, DHX15, DIO1, DIO3, DIRAS3, DKK1, DLGAP2, DLK1, DMBX1, DMRTA2, DMRTB1, DMTN, DNAI1, DNAI2, DNAJA1, DNAJB14, DNAJB4, DNAJC18, DNAJC30, DNAJC6, DND1, DNM1, DOK2, DOP1B, DPM2, DSG1, DSG2, DSG3, DSG4, DSTN, DTD1, DTHD1, DTNBP1, DUSP10, DUSP26, DYNC2I2, DYRK4, E2F6, ECHDC2, ECSCR, ECT2L, EDC3, EEF1G, EEIG1, EFCAB13, EFCAB14, EFHC1, EGF, EGR1, EGR3, EHF, EIF2AK3, EIF2B3, EIF2S1, EIF4E, EIF4EBP1, EIF4EBP3, EIF4H, EIPR1, ELF3, ELP2, EML2, EML3, EML5, EN1, ENAH, ENG, ENHO, ENOPH1, EPB41L3, EPC1, EPHA3, EPHX1, EPRS1, EPS15, ERCC3, ERCC6L2, EREG, ERH, ERICH2, ERICH3, ERLIN2, ERP44, ERVW-1, ESF1, ESRRG, ETF1, EXD2, EXOC7, EXOSC2, EXOSC3, EXT2, EYA1, F2, F2R, F2RL1, F2RL2, FAAH, FADS6, FAF1, FAM13B, FAM149A, FAM171A1, FAM177B, FAM178B, FAM180B, FAM20B, FAM219B, FAM221B, FAM8A1, FAR1, FAS, FASTKD1, FASTKD3, FBF1, FBH1, FBP1, FBP2, FBXL5, FBXL7, FBXO9, FDXR, FERRY3, FGF17, FGF23, FGF6, FGFBP1, FH, FHIP2B, FHOD3, FIBCD1, FJX1, FKBP6, FLAD1, FLRT3, FOXE1, FOXE3, FOXI2, FOXJ1, FOXN2, FOXN3, FPGS, FPGT, FREY1, FRMD3, FRMPD1, FSHR, FUBP1, FUBP3, FUCA2, FUT8, FYB2, FZD9, G3BP2, G6PC2, GAD1, GADD45G, GALK1, GALNT1, GALNT12, GALNT16, GALNT8, GALR2, GALT, GANAB, GAP43, GAREM1, GARIN2, GATA3, GBA2, GBE1, GCM1, GCSAM, GCSH, GDF7, GDI2, GEN1, GFRA2, GFRA3, GGA3, GIPC2, GKAP1, GLE1, GLI2, GLIS1, GMPR, GNAL, GOLM1, GORASP2, GPATCH2, GPHN, GPM6A, GPR132, GPR15, GPR37L1, GPX2, GRAMD1C, GRB2, GREM2, GRHPR, GRIN2C, GRIN3A, GSTA4, GTF2H5, GTF2I, GTF2IRD1, GTPBP8, GUSB, GYPC, H1-7, H2AZ1, H3-3A, HABP4, HARBI1, HARS1, HARS2, HBEGF, HCN4, HDAC7, HEBP2, HECA, HECTD3, HEMGN, HEXA, HEYL, HHEX, HHIPL1, HHIPL2, HID1, HINT2, HIP1, HIVEP2, HLCS, HLX, HMCN2, HNRNPA0, HNRNPA2B1, HNRNPD, HNRNPDL, HNRNPK, HP, HPCAL4, HPDL, HR, HSD17B12, HSD17B3, HSDL2, HSP90AA1, HSPA13, HSPA9, HSPB1, HTR1F, HTR7, HTRA4, HYKK, IAH1, ID2, ID4, IDE, IDNK, IDO1, IFI44, IFI44L, IFIT1, IFIT2, IFIT3, IFIT5, IFNGR1, IFT25, IGFBPL1, IGFN1, IGIP, IKBIP, IL11RA, IL12RB2, IL15RA, IL17A, IL17F, IL20RA, IL22RA2, IL23R, IL2RA, IL6R, IMPA2, ING2, INIP, INPP4A, INSYN1, INTS5, INTS6, INVS, IPO9, IQGAP2, IRF2, ISCA1, ISLR, ISM1, ITGA8, ITGB1BP1, ITGB3, ITGB4, ITIH2, ITSN1, JAG1, JAG2, JAK1, JAM2, JARID2, JCAD, JHY, JMJD6, JPT1, KANSL1, KAZN, KBTBD11, KBTBD4, KCNA1, KCNA5, KCNA6, KCNE1, KCNE2, KCNIP4, KCNK10, KCNN3, KCNU1, KCTD1, KCTD2, KDM1B, KDM3B, KDM5B, KIAA1958, KIDINS220, KIF11, KIF14, KIF16B, KIF19, KIF20A, KIF20B, KIF21B, KIF24, KIF27, KIF5B, KLF6, KLHL12, KLHL14, KLHL23, KLHL3, KLK3, KMO, KRABD4, KTI12, LACTB2, LAD1, LAMC3, LAMTOR3, LAP3, LAPTM4A, LARGE2, LARP4B, LAT2, LCN2, LCORL, LDAH, LDB2, LDLRAD1, LDLRAD4, LECT2, LEFTY2, LENEP, LEPROT, LETM2, LGI3, LGR6, LHCGR, LHX8, LIMK1, LIN54, LIN9, LIPA, LIPI, LIPK, LIPM, LMAN1L, LPAR3, LRIT3, LRP2BP, LRP4, LRP8, LRRC40, LRRC41, LRRC42, LRRC7, LRRIQ3, LSAMP, LSM1, LURAP1, LYPLAL1, MACF1, MAGOH, MAK16, MAP3K2, MAP3K8, MAPK8IP1, MAPRE2, MAPT, MARCHF5, MARCO, MAST2, MASTL, MATN3, MATR3, MAX, MBNL1, MBOAT1, MBOAT2, MC2R, MC5R, MCM3, MCOLN2, MCPH1, MCUB, MCUR1, MDGA1, MDH2, MDK, MED28, MED6, MEIG1, MELK, MEP1B, METAP1, METTL23, METTL27, METTL5, METTL8, MFSD11, MFSD2A, MGAT5B, MGME1, MIA3, MIF4GD, MIGA1, MINDY3, MINPP1, MIXL1, MKI67, MKKS, MKNK1, MKX, MLXIPL, MMACHC, MOB3C, MOCOS, MOK, MON1B, MORC3, MPHOSPH6, MPI, MPP7, MPPE1, MRPL16, MRPL38, MRPL50, MRPL51, MRPS6, MRPS7, MS4A1, MS4A12, MS4A14, MS4A2, MS4A4A, MS4A5, MS4A7, MS4A8, MSANTD3, MSC, MSGN1, MSH4, MTA2, MTARC1, MTARC2, MTCH2, MTCL1, MTHFD2L, MTNAP1, MTRR, MUTYH, MYBPC3, MYCL, MYCN, MYL4, MYLIP, MYO10, MYOT, MZB1, NAA20, NAA35, NAA50, NAAA, NAIF1, NANS, NAT9, NAV1, NCAPG, NCBP1, NCF1, NCS1, NDC1, NDUFAF5, NDUFB6, NDUFS3, NDUFV2, NEGR1, NEIL3, NEK10, NEK3, NEK5, NEO1, NET1, NEXN, NFIL3, NHERF1, NHSL1, NIFK, NKX3-2, NMBR, NME5, NMT2, NOL10, NOL4, NOL6, NOSTRIN, NPHS2, NPM2, NPR2, NPS, NPTN, NR5A2, NRDC, NRG1, NRIP1, NSD3, NSUN3, NSUN4, NSUN5, NT5C, NT5C1A, NTRK2, NTSR2, NUDT14, NUDT18, NUDT2, NUP153, NUP214, NUP85, NXF1, ODF2, OLAH, OLIG3, OMA1, OR10AD1, OR2S2, OR4K5, OR4N4, OR5K4, OSBPL9, OTOP3, OTOR, OTULIN, OTULINL, P2RY1, PABPC4, PACRGL, PAIP2, PALS1, PAMR1, PANK1, PAPPA, PAPSS2, PAQR8, PARM1, PARP1, PARP11, PARP6, PARS2, PAX5, PBXIP1, PCDH15, PCDHA1, PCDHA3, PCGF5, PCSK2, PCSK9, PDE4B, PDHX, PDLIM2, PDLIM3, PEBP4, PEX16, PEX3, PEX7, PFDN1, PFKFB3, PFKM, PFKP, PHLDA3, PHOSPHO2, PHYHIP, PIGH, PIGP, PIK3C3, PIK3R3, PIP5KL1, PITRM1, PIWIL2, PKD2L2, PKM, PKP1, PLA2G12A, PLD4, PLEK2, PLEKHA2, PLEKHD1, PLEKHG3, PLEKHH1, PLPBP, PLPP3, PLPP5, PMFBP1, PML, PMVK, PODN, POLE3, POLR1E, POLR2G, POLR3D, POLR3F, POMGNT1, PPEF2, PPIG, PPP1R12B, PPP1R13B, PPP1R21, PPP2R5C, PRCD, PRDM11, PRDM12, PRDX1, PRKAA2, PRKACB, PRKCQ, PRKG1, PROB1, PROC, PROM1, PRPF18, PRPF38A, PRPF4, PRPSAP1, PRXL2C, PSMA4, PSMA8, PSMC3, PTBP3, PTCH1, PTCHD3, PTEN, PTGDR2, PTGER3, PTGES2, PTPMT1, PTPN18, PTPN2, PTPN21, PTPN4, PTPN7, PTPRE, PTPRJ, PTPRM, PTRH1, PUM2, PURA, PYGO2, QDPR, QNG1, QRFP, QRICH2, RAB18, RAB28, RAB31, RAB37, RAB3B, RAB3GAP2, RABGGTB, RABIF, RAD51AP1, RAD51AP2, RAD51B, RAD54L, RALB, RALBP1, RALGPS2, RANBP9, RAP1GDS1, RAP2B, RAPSN, RASEF, RAVER2, RBBP9, RBM17, RBM24, RCAN1, RCC1L, RCHY1, RCOR1, RD3L, RDH12, RDH14, REC114, RECK, RECQL5, REEP2, REEP4, REPS1, RETREG1, RFC2, RGP1, RGS1, RGS18, RGS2, RGS21, RGS3, RGS7, RHAG, RHBDF2, RHOB, RIN2, RIPPLY3, RLF, RMP64, RNF11, RNF122, RNF125, RNF138, RNF144A, RNF144B, RNF157, RNF182, RNF183, RNF20, RNF38, ROCK2, ROM1, ROR2, RPE65, RPIA, RPL37A, RPL38, RPP25, RPP25L, RPP30, RPP38, RPRD1A, RPS21, RRBP1, RRH, RRP15, RUNX1, RWDD4, S100Z, SAMSN1, SAP30BP, SBDS, SCAF8, SCAMP2, SCAMP5, SCARB2, SCD5, SCGB1A1, SCP2, SCP2D1, SCTR, SDAD1, SDC1, SDE2, SDK2, SEC14L1, SEC23B, SEC24B, SEC31A, SEC61B, SEH1L, SEL1L2, SENP1, SEPTIN9, SERBP1, SETD3, SETD4, SFMBT2, SFTPC, SGMS1, SH2D3C, SHB, SHC1, SHE, SIDT1, SIGMAR1, SIK3, SIM2, SIRT5, SLC15A3, SLC16A12, SLC16A5, SLC18A1, SLC1A2, SLC1A7, SLC22A6, SLC22A8, SLC23A1, SLC25A15, SLC25A19, SLC25A25, SLC25A29, SLC25A3, SLC25A4, SLC25A47, SLC27A4, SLC28A3, SLC30A10, SLC31A2, SLC35A4, SLC35A5, SLC35D1, SLC35D3, SLC38A12, SLC39A11, SLC39A12, SLC39A13, SLC39A14, SLC39A6, SLC39A9, SLC44A5, SLC46A2, SLC4A7, SLC4A9, SLC5A3, SLC5A9, SLC66A3, SLC8A3, SLC9C1, SLIT2, SLX4IP, SMAD5, SMC6, SMIM11, SMIM5, SMU1, SNX25, SNX30, SNX5, SNX9, SOAT1, SOD3, SORBS2, SORBS3, SOX11, SPAG8, SPATA17, SPATA24, SPATA4, SPATA6, SPATA7, SPC25, SPCS3, SPHK1, SPI1, SPICE1, SPINK4, SPIRE1, SPMIP6, SPMIP9, SPTAN1, SPTB, SPTLC1, SPTLC3, SRA1, SRP68, SRP9, SRSF11, SS18, SSB, SSTR2, SSX2IP, ST6GALNAC1, ST6GALNAC2, ST6GALNAC3, ST6GALNAC6, ST8SIA6, STAMBPL1, STAR, STEAP3, STING1, STMND1, STOML1, STOX2, STPG2, STX17, STX1A, STX3, STX5, STXBP1, SUMO2, SURF6, SUSD1, SUSD6, SVIL, SWI5, SYCE1L, SYK, SYNJ2BP, SYT13, SYT2, TACC1, TACSTD2, TAF1A, TAF1B, TAF3, TAF4B, TAF6L, TAL1, TAPT1, TASOR2, TAT, TBC1D2, TBL2, TCEANC2, TCN1, TDRD10, TDRD5, TDRD7, TDRD9, TEN1, TENM3, TESK2, TEX10, TEX38, TFAM, TFAP2D, TFB1M, TFCP2L1, TGFB2, TGFBI, TGFBR1, THAP6, THAP9, THSD1, TIAM2, TIGAR, TLK1, TLN1, TLR3, TM2D2, TMCO6, TMEM106C, TMEM109, TMEM131, TMEM132A, TMEM14A, TMEM177, TMEM202, TMEM215, TMEM223, TMEM248, TMEM270, TMEM59, TMEM61, TMEM63A, TMEM8B, TMEM9, TMOD1, TMPRSS15, TMPRSS7, TNFAIP3, TNKS2, TNNI1, TNNI3K, TNNT2, TOE1, TOPORS, TOR2A, TOR3A, TP53I11, TPGS2, TPM2, TPM3, TPMT, TPST1, TRAM2, TRAPPC11, TRIM14, TRIM44, TRIM47, TRIM50, TRIM65, TRIT1, TRMO, TRMT10B, TRPC7, TSN, TSPAN1, TSPAN18, TSPAN5, TSTD2, TTC17, TTC22, TTC32, TTC39A, TTC4, TTC8, TTC9, TTC9C, TTI2, TTLL7, TTR, TTYH2, TUBB6, TUT1, TUT4, TUT7, TWSG1, TXLNB, TXNDC12, TXNL4B, TYW3, UBALD2, UBAP1, UBAP2, UBASH3B, UBE2B, UBE2D2, UBE2O, UBE2Q1, UBE2T, UBE2U, UBL7, UBQLN1, UBXN1, UFSP2, UGCG, ULK3, UNC13D, UNC5C, UNC5D, UNK, UQCC3, UQCRH, URM1, UROD, USF3, USH1G, USH2A, USO1, USP24, USP25, USP33, VAT1L, VCF1, VDR, VEGFC, VIM, VKORC1L1, VPS36, VPS37C, VPS37D, VSNL1, VTA1, VTI1B, WAC, WARS1, WBP2, WDR17, WDR20, WDR25, WDR26, WDR31, WDR35, WDR55, WDR74, WLS, WNT8A, WWC2, WWOX, XKR9, XPA, XPO7, XRCC2, XRCC3, YIPF1, YME1L1, YWHAG, YWHAQ, ZACN, ZAP70, ZBED11, ZBED3, ZBTB3, ZBTB7B, ZC3H14, ZCCHC7, ZDHHC14, ZDHHC23, ZEB1, ZFP36L1, ZFP37, ZFYVE21, ZFYVE26, ZFYVE9, ZMAT2, ZMPSTE24, ZNF133, ZNF189, ZNF226, ZNF24, ZNF281, ZNF32, ZNF396, ZNF397, ZNF408, ZNF423, ZNF438, ZNF594, ZNF596, ZNF622, ZNF641, ZNF703, ZNF782, ZNF839, ZP3, ZPR1, ZRANB2, ZSCAN30, ZSWIM5, ZWINT, ZZZ3

Column: 12864_2013_6435_MOESM3_ESM.xls-Sheet1-Unnamed_1
Caption: Analysis of the gene content of TARs detected with mixed-model methods (Additional file **3**)  Additional file 3: Table S2: Genes mapping to TARs identified with EMMAX. (XLS 31 KB)
Genes (23): APOB, C1orf141, C5orf22, CACHD1, CDH6, CLEC3A, DNAJC6, DROSHA, GDF7, IL12RB2, IL23R, JAK1, LDAH, LEPROT, MON1B, PDE4B, RAVER2, RHOB, SERBP1, SLC35D1, SYCE1L, VAT1L, WWOX
